Paper: PMC7923532 (part 2 of 2)
Source: Rummagene, which extracts columns of genes from supplementary tables. Genes are given as human symbols even where the study used another organism, and not in the table's order.

Column: 12864_2021_7435_MOESM6_ESM.xlsx-PTC2_and_PTC0-Table_S5_Differential_expressed_genes_induced_by_blinatumomab_in_patient_samples
Caption: The two activated T cell clusters PTC2 and PTC**6**  Additional file 6: Table S5. Differentially expressed genes induced by blinatumomab in patient derived model
Genes (88): PGAM1, SNX9, CCL4, DUSP4, HLA-DRA, SDCBP, HSPD1, HLA-DRB1, HSP90AB1, LYST, IFNG, TNFRSF4, CHAC1, PSAT1, HMOX1, CCL3L1, CD69, PARK7, UCP2, TNFAIP8, TIGIT, EGR2, SRGN, SLC1A5, CD74, NUCB2, STAT1, TNF, XCL2, RGS16, IRF4, HSPH1, NME2, RELB, FABP5, NFKBIA, NR4A1, NFKBID, PKM, BICDL1, FTL, CD7, TUBA4A, INPP5F, NAMPT, PRDX1, REL, SLC3A2, PTPN6, SNRPE, TPI1, FCRL3, TIMM13, SLA, NR4A2, TXN, LTBP4, SHMT2, GZMB, DNPH1, TNFRSF18, RGCC, DUSP2, GAPDH, TNFRSF9, XCL1, RNF19A, CHMP4B, BACH2, IGFLR1, TAGAP, BBLN, RAB8B, YBX1, MS4A1, CCL4L2, ZFP36L1, PIM3, WARS1, CCL3, CRTAM, RIN3, TUBA1B, CD83, ZBED2, KLRD1, GPX4, MTHFD2

Column: 12864_2021_7435_MOESM6_ESM.xlsx-PTC6_and_PTC3-Blinatumomab-activated_T_cells_vs_untreated_naive_cells
Caption: The two activated T cell clusters PTC2 and PTC**6**  Additional file 6: Table S5. Differentially expressed genes induced by blinatumomab in patient derived model
Genes (221): LTA, PNO1, CD40LG, LTBP4, MAP2K3, VDAC1, POLR2K, EBNA1BP2, SRSF3, BTG3, NOP16, BACH2, CREM, SDCBP, RUNX2, RAN, PIM3, SERBP1, HSPA9, SH2D2A, SELENOK, ILF2, FIRRM, SNRPD1, HSPA5, HLA-DRA, C1QBP, PHF6, NPM1, SLC3A2, SRM, PMAIP1, EIF5, HSP90B1, ABCE1, SLC1A5, SEC61B, EIF4A1, UBB, BRIX1, NT5E, CDKN1A, RGS16, HSPB1, BHLHE40, DNAJA1, HSP90AA1, LDHA, SRGN, TRAF4, FABP5, PPA1, DDX21, PRDX1, YBX3, TUBA1C, CKS2, HIF1A, YBX1, TNFSF14, TXN, SLC25A5, YWHAQ, MRTO4, ACTG1, NR4A2, GAPDH, SOCS1, COX7B, IER2, HMGA1, REL, SNRPG, PKM, SLIRP, SNRPE, ATP1B3, HLA-DRB5, CD7, CLIC1, RSL1D1, HNRNPA2B1, TNFRSF9, CD74, RBM3, NUCLEOLIN, NR4A3, PSME2, DCUN1D5, TPI1, HNRNPA1, COX6A1, EGR1, ENO1, PGAM1, KLF10, CD82, HSPA8, TOMM5, DUSP2, IRF4, UFM1, CCT4, SAT1, TOMM40, RBPJ, SHMT2, TRMT1, POMP, RGCC, TNF, TRAF1, CXCR3, PHLDA1, H3-3B, GADD45B, NDFIP2, CD200, NFKBIA, PTPN22, STAT1, NR4A1, ID3, DDIT4, RELB, EIF4EBP1, GTPBP4, FKBP1A, FTL, FASLG, NME2, PSMA6, SRSF7, HLA-DRB1, ATP5MC3, PKIA, SSBP1, TXNRD1, SLA, ARMH1, CCT5, BZW1, PFDN2, BICDL1, TNFRSF4, IL2RA, NOLC1, TGFB1, GADD45A, NOL7, MAT2A, NFKBID, MYC, SFPQ, GPATCH4, MTHFD2, SOCS2, CLEC2D, TIMM13, TAGAP, CCT6A, ATF3, NME1, NFATC1, SERTAD1, HNRNPAB, NFKB1, EIF1, PSAT1, XBP1, MIF, ETF1, TNFAIP3, SLC7A5, NOP58, NUS1, WARS1, SPRY1, RBM8A, COX7A2, NBEAL1, FTH1, TNFRSF18, SEC61G, ZNF593, HSPD1, BCL2A1, EIF3I, EIF5A, CSRNP1, ODC1, MT2A, HSPE1, EEF1E1, CYCS, SERPINE2, CCT2, CBLB, NHP2, RANBP1, CHCHD2, SNX9, PAICS, VSIR, COTL1, SFXN1, EGR2, KDM6B, PSMB3, JAML, PARK7, TUBA1B, IRF1, NAMPT, GLS, HSP90AB1, CD69, TNFRSF1B, MAPRE2, PSMA2, GEM

Column: 12864_2021_7435_MOESM2_ESM.xlsx-Sheet2-Table_S2_Signature_marker_genes_in_each_Tcell_sub_cluster_in_ex_vivo_model_samples
Caption: characterize the intrinsic response of T cells to blinatumomab treatment, we further assessed the 17,9**2**  Additional file 2: Table S2. Signature genes in each T cell subcluster in cell line model
Genes (1701): LAMTOR5, DDX39A, ISCA1, PSME3, ACADVL, DESI1, COX7B, SLTM, FAM133B, UBE2B, SPPL2A, ABRACL, TWF2, SMS, PLEK, ATP5MK, S100A10, CD3D, SINHCAF, FUBP1, IL2RG, ISY1, PCMT1, RUVBL2, PLAAT4, SNRNP25, MRPL13, JAKMIP1, TMSB10, CCNL1, AASDHPPT, G6PD, DPM1, IDS, NINJ1, COMMD3, NDUFB9, FRG1, IFT25, PARP9, AMD1, WDR43, ALDOA, HTATIP2, PPAN, FNBP4, RIC3, EEF1G, GALM, BNIP3L, ELOC, LY9, MANF, MPHOSPH10, MICOS13, SEC62, NXT1, TMEM50A, CD151, LCP1, PSMB3, LY6E, CCDC107, RELA, TMA16, HLA-B, G3BP2, EIF4A1, UBQLN1, SNX2, GNG2, WBP11, GNL3, ID2, PFDN6, WSB1, DNAJA1, GSTK1, MRPS18C, CD3G, TLK1, ATG3, CTSD, MTHFD2, LUC7L2, SNRPF, CBFB, SDHAF2, ZC3H15, CTSA, CENPM, HERPUD1, ITGA4, SELL, POLR2L, SMCHD1, FYB1, IMPDH2, VDAC1, FGFR1OP2, IVNS1ABP, FASLG, PTP4A1, CD53, CSRNP1, PNISR, LYPLA1, FBLN7, YIF1A, CD84, DNAJC7, HNRNPH1, CAPG, ARPC1B, P2RY8, RGS2, PRDM1, CD70, STAG2, FDFT1, UBC, JPT1, ARID4A, FUOM, PIM2, TUBA1B, KLRC1, PPM1G, TBC1D15, LAT2, ARMH1, CDKN1B, UBE2A, LYST, TAGAP, TLN1, SERF2, CHD1, SLC3A2, MTCH2, PRELID3B, KLF2, DNAJB6, SRGN, CD69, TRAM1, COMMD6, STK10, BCL2L1, FAU, FAM177A1, CARD16, HNRNPLL, POLR1H, RGCC, WDR1, ATP1B3, PSMD14, NASP, AKIRIN1, SYNGR2, WIPF1, PSME1, PARP1, CYLD, CACYBP, ANAPC11, NUCLEOLIN, SNRPA1, CD8B, LCP2, AKR1C3, F2R, CLPP, RAB5IF, TES, FUNDC2, CCL4L2, ARPC4, DDX3Y, NUDT16L1, CMTM6, GPR183, DUSP11, CHAC2, MAPRE1, TMED9, MYH9, CIAO1, PUM3, RNF10, SNX10, GNPDA1, ATP5IF1, DNAJB14, MORF4L1, CISD2, PFDN5, HSPE1, ETS1, PSMA4, PDLIM2, NPM3, EVL, WDR12, ARHGEF3, ARL4C, TSC22D3, IER2, TMEM123, ECHDC1, ANXA5, LTB, TAPBP, CHCHD2, FTH1, PPIA, NHERF1, NFE2L2, LSM14A, NDFIP2, CCNH, TNFRSF18, GIMAP4, USP15, TMEM167A, MAF, RNF19A, ITK, HNRNPA3, SELENOT, ASH1L, ITM2C, RAB18, SLC25A3, DOK2, CNBP, SELENOH, HNRNPH3, NAA20, TRAT1, HSPA4, CD27, LTV1, H1-10, ATG101, MEA1, APOL6, PES1, MYDGF, MSL3, ZNF394, PTPN7, GPR155, MRPL42, PDCD1, THUMPD1, IKZF3, RAB10, APMAP, CXCR6, ERCC1, ARRDC3, VAMP8, TMCO1, CORO1B, CCL4, MORF4L2, NSD3, MRPL32, TIMM17B, ARL6IP1, ANXA2, EIF4A3, MRPL49, HSPA9, YWHAH, XCL1, TERF2IP, GSTO1, ALOX5AP, NKAP, PPP4C, ILF2, RNMT, HLA-C, PSMC1, PRPF40A, TAX1BP1, SNRPD3, EEF1B2, TBCB, IFI44, GNPTAB, TAF1D, CCT3, RABAC1, PTPN6, HSBP1, PA2G4, ARPP19, RBM22, AK6, SRSF10, MVP, GLRX, SMC4, CST7, LSM3, PAK1IP1, CTSL, TOX4, REL, PPP1CC, ARHGAP15, CD47, ADAM19, TMBIM6, YPEL5, DEGS1, IFIT1, TRA2B, GZMM, PAIP2, CCT7, LLPH, CXCR3, FERMT3, RPF1, ZFAND5, LITAF, CDKN2D, YAF2, CDC42, ITGB1BP1, SRRT, TNFAIP3, JUN, SNRPE, PDCD5, ADIPOR1, SESN3, IMP4, NPM1, GLO1, TOMM7, SAT2, ISG20, EIF3I, SSRP1, SPCS3, GADD45B, RNF213, NOP53, IKZF1, NR4A2, EBP, ILF3, FHIT, PIAS1, GNLY, C1QBP, SAT1, CTLA4, CD247, CD8A, XCL2, INPP5D, AIMP1, BLOC1S2, IDI1, VCP, CEBPZ, TPR, HSPA5, ATP5MC3, PRKRA, PKM, TRAF3IP3, CRTAM, LTA, BZW2, CCDC12, TRAPPC4, CYRIB, NDUFS3, NAA50, FGFBP2, ICAM3, HLA-A, ARHGEF1, TIMM8B, M6PR, ADRM1, LSM7, PILRB, RRS1, IFI6, PMAIP1, CISH, WDR74, TMED2, RAC2, CHORDC1, HAVCR2, TGFB1, TXK, ACTN1, S1PR4, GSTP1, CARS1, EIF2S1, APOL3, GOLGA7, NAAA, YME1L1, AURKAIP1, AK2, GADD45GIP1, NDUFA5, GLIPR1, ATOX1, MX2, ADSL, MX1, CWC25, STING1, ERGIC2, MGAT1, IQGAP2, IRF7, MCM3, IGFLR1, AKAP9, SPCS2, CCSER2, CCDC69, GUK1, ITM2A, RACK1, RAN, PSME2, BANF1, PDE3B, FKBP2, ARID5B, NUTF2, BTG2, TSSC4, CHIC2, ABI3, RHOF, TRAF1, RCN2, KIF5B, MOB4, PMF1, APRT, GBP5, NDUFA13, FAM3C, FKBP4, CHLSN, EMB, EMC7, DNAJC2, ATG12, ZYX, TIMP1, S1PR5, RAMAC, EIF4B, TSR2, MRPS35, TRIAP1, FOXP3, SLC16A3, REXO2, DCAF13, EMC4, MATK, SF3B6, LGALS1, COX6A1, CSGALNACT1, ITGB2, IRF1, ZNF24, CCDC59, EGR2, LAPTM4A, PSMD2, SNX20, NACA, CTSW, SLC2A3, TMEM165, SLC25A39, AHCY, CASP1, IFI44L, NUCB1, ZNF593, ARPC2, GAPDH, COX5A, SNRPB, NSFL1C, INTS6, IL4I1, PPP4R2, WDR77, NDUFAF8, JUNB, CD58, PRNP, PPIB, TXN, PSMC3, CDC37, YPEL3, ERG28, NOLC1, UBE2L6, CNOT2, PUF60, REEP5, RBM39, PAPOLA, SRI, NOL7, TUBA1C, SOCS3, SLC20A1, CCNG1, SPOCK2, IFRD2, YTHDF2, PRDX1, GLRX3, SH3BP1, GNAI2, ZNF655, SCAND1, ATP2B1, CMC1, HDDC2, PAG1, CHMP1B, PTGER4, OPTN, SYTL1, SAP18, IGFBP7, PPP1R18, SIAH2, SNRPN, RSRP1, FIP1L1, TFRC, PFKL, TSR1, TANK, CLK4, SNU13, IST1, WTAP, DDIT4, SON, MGAT4A, SAFB, OAS1, ICAM2, IK, SATB1, HDAC2, SPON2, EMC6, DNTTIP2, TMX4, CD63, CXCL10, LAG3, MRPL22, UBE2L3, DPH3, MED6, G3BP1, DNAJC1, UQCC2, SH2D2A, NDUFAF3, HLA-E, OASL, SC5D, SQOR, HMGN1, BIRC3, PTPN4, JUND, IL4R, ZNF207, SP110, NAP1L1, FAS, SUGT1, YWHAB, STMN1, HLA-DPB1, TIPRL, COPB1, PHF11, ANP32E, LSM1, CCDC167, GET3, UBE2F, RHOH, TAGLN2, HMGN2, RNH1, KPNA2, HMGB2, XAF1, CCNI, RBX1, PSMA3, EVI2B, IL7R, DNAJC3, FCER1G, RSAD2, CHST12, CSNK1A1, DGUOK, EIF4E, ZBTB16, PPM1K, KLRG1, PPA1, COPS3, PLIN2, HLA-DRB1, HMOX2, NBDY, ZCCHC10, APOBEC3C, RGS1, BRMS1, RER1, COX20, CNIH4, CMPK2, SYNCRIP, CDC25B, CCDC66, EIF5A, ZEB2, CALCOCO2, RBMX, COX7A2, SMAP2, USP47, PCSK7, SEH1L, PTTG1, LDHB, DDX27, NHP2, RUNX3, HSP90AB1, SRRM1, WAC, PRSS23, GZMK, TBC1D10C, FABP5, FYN, IL12RB1, CD2, CNN2, EXOSC8, PIK3IP1, HLA-DPA1, CD7, SCP2, EIF1B, SPSB3, ZNF101, RBM8A, IFRD1, HPRT1, DR1, STRAP, SMDT1, PIH1D1, CBLB, CCR7, SEC11C, SUN2, EZR, RHBDD2, DNAJB11, CD55, LAIR2, ATP5F1B, RPN1, CCT2, FUT7, POLR2E, TIMM50, MRPL14, IFNG, MAGOHB, MRPS12, EVI2A, ARHGDIA, EIF2AK2, PHACTR2, SCNM1, HSD17B10, CCDC174, LDHA, CYSLTR1, SF1, NIPA2, CCDC124, CALM3, ATP5MC1, CD2BP2, IFIT3, PBXIP1, NKG7, RIOK1, EBNA1BP2, EWSR1, TNFRSF4, CDC42EP3, TMSB4X, UCP2, TXNIP, PLSCR1, AP3S1, ROMO1, BAX, GPBP1, RILPL2, SLAMF1, TOMM5, NDUFB8, PTGER2, ATP5PF, ZEB1, MAGED2, CIRBP, SRA1, CCT6A, DKC1, H2AZ1, C11orf58, MCM7, UBB, RRP15, FLT3LG, TYROBP, FOXP1, ADRB2, PIP4K2A, MAP1LC3B, RAB11A, EIF4G1, FKBP11, TBC1D4, RANBP1, STK17A, EMD, DYNLT1, ACTG1, CALR, PRDX3, SAMHD1, COPS2, PTK2B, STOM, KLRD1, MED10, WDR46, PSMD12, LSP1, B2M, SUMO1, HSP90B1, GSDMD, MRPL50, WARS1, NOSIP, LEF1, IFITM2, MRPL51, TUBB, BPTF, BUD23, CD99, GABPB1, CAPZA1, LYSMD2, MYL12B, GRAP2, PTBP1, ARID5A, TRAP1, TMEM208, MAGOH, AIMP2, CD28, RNASET2, TIMM13, FDPS, ZBTB20, MRPL21, RTKN2, TC2N, IDH2, STAT1, BTG3, SAFB2, H2AZ2, COXFA4, PPP1R11, SERBP1, HOPX, SEC61G, PSMD11, BCL7C, PPP6C, BOP1, GBP4, MOB1A, SARAF, GGCT, IFITM1, GBP2, BCAS2, NDUFB2, TSPO, LY96, SDCBP, COA4, ARF4, NR4A1, PSMB10, HNRNPA1L3, RBM25, HNRNPM, MRFAP1, CEBPD, SMIM26, DNAJB9, AQP3, CHD4, DUSP2, LYZ, PRF1, HIF1A, LTA4H, UBE2N, GRPEL1, MRPL20, UBALD2, PSMB2, ATIC, CALM2, NR1H2, MAD1L1, NFKB2, TXNL1, MRPS6, MTCH1, MKRN1, OSER1, OGA, EPC1, MYO1G, UXT, ISOC2, VAMP2, HCST, RBM23, C1orf56, DHRS3, ILK, SRSF7, CISD3, CD82, TUBA1A, NDUFAB1, NDUFC2, DCUN1D5, SELENOK, SEC11A, PPP1R14B, PRPF38B, BIRC2, SYPL1, XBP1, MT2A, BAZ1A, CTSB, TNFRSF25, MRPS10, EIF4G2, BOLA3, PLAC8, ADAR, MRPL28, RASAL3, BTG1, LPXN, DCTPP1, LGALS3, CHCHD10, CIAO2B, GTF3C6, MMADHC, MIEN1, USP16, PFDN2, PRMT1, SORL1, TNIP2, UBE2E3, PLEKHB2, PRMT2, NSL1, TOP1, TIMM17A, SUB1, HERC5, POLE3, CCL5, SAMD3, GIMAP1, NDUFB3, TLE5, STAT3, UPP1, RCAN3, BATF, PPIG, HAX1, MED30, LIMS1, TXNDC12, PTPN22, RRP1, DYNLL1, HSPD1, NFKB1, CYC1, PDIA3, PTGES3, ITGB1, S100A4, HLA-F, CREBRF, TNFSF14, COQ10B, CCR5, ARF6, MAPK1, VAMP5, CAST, NECAP2, DYNLT3, RHEB, PITHD1, CIRSR, SRP19, TCF7, ATP6V0E1, AKNA, FYTTD1, NCK1, EEF1A1, THEMIS2, RIPOR2, CDC42SE2, PHB1, NOC2L, NICOL1, SLC7A5, SCGB3A1, RBM42, SAMSN1, SFPQ, CAPZB, SLIRP, PNRC1, IRF9, IFI35, ELOVL5, HSPBP1, RAP1B, FCGR3A, TYMP, GIMAP5, CXCR4, RGS10, SOD1, C12orf57, VPS25, SET, EIF3E, ENO1, RBM3, ARFGAP2, KRR1, EIF3L, EXOSC3, PRDX4, TMIGD2, HLA-DQB1, ATF4, PPP1R15A, NAMPT, EMP3, TMED10, CCL8, PHB2, UTP18, STAT4, CLK1, CDCA4, HBP1, NGDN, MRPL18, RTCB, NUCB2, POLR2C, THOC6, HNRNPA2B1, SH2D1B, MRPS15, APBA2, TPM3, ZFP36, TAP2, ADGRE5, GYG1, GTPBP4, TMEM204, CTSH, YY1, SOCS2, ANXA1, PGK1, NIBAN1, RNF166, NUDC, VIM, ZBED2, CD96, ID3, MBP, ARHGDIB, EAPP, FAM204A, CLIC1, CTSS, NME1, SERINC5, TM2D3, ACTR3, TUT4, CCDC28A, PPP1R2, CAP1, SNRPB2, BBLN, MAPKAPK3, NELL2, TRMT112, PSMA1, MRPL12, MRPS30, SIT1, MRPL4, GLUL, TNFSF13B, NR3C1, ARRDC2, IFI27L2, A1BG, SFT2D1, GZMA, NDFIP1, NT5C3A, PEF1, FAM107B, NAB2, PAICS, SEM1, IL27RA, FARSA, CORO1A, SPINT2, SNRPG, RESF1, EIF1AX, LAGE3, PSMA5, S100A11, HMGN3, EIF4EBP1, LMO4, PPP2R2A, ASNSD1, NDUFC1, YBX1, NUDT21, GZMB, FBL, CFL1, TUBA4A, MAP2K3, GNL2, LASP1, YWHAE, SRSF11, ARHGAP25, PPP2R5C, ZC3H7A, AUP1, BRD2, TNFRSF1B, NFKBIA, IFNGR1, PDCD4, RAD23A, IL10RA, SSB, SFXN1, ATP6V0B, CDK4, WDR33, MDH1, XRCC5, GPR65, KLRB1, FAM32A, TPT1, EIF5AL1, RBCK1, KDSR, YWHAQ, CRELD2, GATA3, ODC1, SBDS, MAL, EPSTI1, C12orf75, ANTKMT, DBI, MRPL54, ANXA2R, PTPRC, PMVK, MRPL52, CAPZA2, ALKBH7, PLP2, DIMT1, ETHE1, TIMM10, BCAP29, FEN1, BEX3, NDUFA6, CLEC2D, TAF9, TSPYL2, SAR1B, DUSP4, CLIC3, HNRNPF, SHKBP1, SRSF9, FBLN5, ZBTB32, DDIT3, GSPT1, SH3BGRL3, ERAP2, IFI16, RBPJ, ISCU, SMIM12, RNF114, SDF2L1, RSF1, CALCOCO1, LAPTM5, MTRFR, FXYD5, PIM1, IGLL1, NDUFB7, GPX4, MRPS7, MRPL41, GFUS, MRPL9, TIGIT, RASSF1, TNFRSF14, HLA-DQA1, SUPT16H, EIF4H, PSMF1, PRELID1, SYAP1, PAFAH1B1, SSBP1, PSMD7, SPN, PPIL4, STX8, NOP16, CHMP2A, KLRF1, STK17B, PSMD1, GART, ACTB, TRADD, DDX3X, DNAJC8, LYAR, RHOA, SLC27A2, MRPL23, UQCRQ, MPC2, TTC38, CYBA, GPATCH4, BIN2, NDUFAF4, CAPN2, DNAJA2, ERH, PSMC2, BCL2A1, PSMC4, NCOR2, LBH, PSMD6, ARF5, MYL6, NFKBID, SEC61B, SAR1A, EFHD2, LMNA, CRIP1, SRSF6, TXNDC17, SERPINB9, RSBN1, PSMD8, IL32, SQLE, EIF3H, PSMB9, XRCC6, GTF2A2, CD52, PSMD3, RHOC, CD300A, POLR2K, NIFK, PDAP1, SMARCA5, PRKAR1A, CITED2, STIP1, MIF, HSPH1, TOMM40, MAT2B, CHMP2B, DENND10, DPY30, CNOT6L, GCC2, CASP4, RABGGTB, SRPK2, CDC123, DDB2, CLK3, PCNA, CAPN1, RCBTB2, CDKN2AIP, LSM4, SYTL3, JMJD1C, PRDX6, SF3B1, EHD4, GLIPR2, TNFRSF9, DSTN, NOP56, PPP2CA, PYHIN1, FLNA, EIF3J, P4HB, C1D, CHTOP, AHNAK, RSRC2, SP3, CD5, GAR1, SYF2, UBE2D3, CCT8, NCR3, ORMDL2, RORA, BTN3A2, UGP2, PSMA7, KMT2E, HNRNPK, GIMAP6, RRP9, HBS1L, CALM1, UXS1, ASF1A, ZFAND2A, SVIP, LUZP1, DAZAP1, RBM5, P2RY10, AHSA1, S100A6, EIF5, PPP1CB, SLC25A5, ANXA6, RGS19, PSMB5, ARL3, RGS16, SNRPC, GNAI3, PIM3, ZNF267, UBA5, ATP5MF, COPE, COTL1, ISG15, ATP6V1E1, RAB2A, CLDND1, MACF1, SLC75A1, CD59, SLU7, C1orf21, PNRC2, C19orf53, CCL3L1, SLX9, DPP4, HLA-DMA, ATP5F1C, FMNL1, CD74, COX4I1, SQSTM1, PSMB7, CEP57, ITGB7, ACTN4, NDUFV2, UQCRB, SRSF2, H3-3B, MRPS17, BCLAF1, SLC1A5, GZMH, FCMR, ADAM8, RELB, PSPC1, CHMP5, ENSA, BHLHE40, MYC, PDIA4, CSNK1D, TIMM23, GTF2B, RBM38, PSMC6, ATM, NSMCE1, KRAS, PASK, RNF181, TTC39C, SAP30BP, SURF4, EML4, SDF4, RNF145, CCND2, RAB8B, PHF1, SUPT4H1, SRP54, BSG, RAB14, NDUFS6, HLA-DRA, DDX21, ADTRP, MAT2A, ABCF1, HNRNPAB, MSN, NOP10, PSMA2, RCSD1, JAML, TAP1, DNPH1, SLAMF7, CBX6, NFATC1, AOAH, EEF1D, PIK3R1, RPA3, HPGD, ARPC5L, ELF1, CEP78, HMGA1, GYPC, HSP90AA1, AIF1, CREM, RAP1A, FXR1, UBA52, ANAPC16, ARID4B, SNW1, NSRP1, TPST2, DERL2, HNRNPR, SOCS1, PABPC1, SRM, NAA10, SDHB, TUFM, COX8A, ELP2, VSIR, COX17, VAPA, WDR83OS, MYL12A, EIF2S2, H4C3, VOPP1, ARL6IP5, RUVBL1, TRIM22, RPN2, UQCRFS1, ZNG1A, NMI, WAS, SNF8, ZNHIT3, DCTN6, TNFAIP8, DENND2D, RPIA, ZNRD2, PLEKHF1, PTMS, FARSB, CWC15, NRBP1, METTL9, SELENOS, DDX24, OAZ1, DNAJB1, LSM6, CD164, RALA, PHF5A, LEPROTL1, DRAP1, CFLAR, SHFL, UTP11, ARRB2, OSTF1, MAPK1IP1L, ICOS, SRSF3, PRDX5, STOML2, SNRPD1, F5, PKN1, CYB5A, PKIA, IL21R, TNIP3, MRPL1, TNFSF10, TCP1, PFN1, PSMB1, PSMB6, CKLF, HNRNPU, HAPLN3, APOBEC3G, ABCE1, METAP2, NUB1, PARK7, MRPL47, ELP5, HNRNPDL, NUDT5, ZFP36L1, TUBB4B, ITGAE, TPI1, PPP1CA, EID1, PRKCH, ZFAND6, HNRNPA1, LRRC59, MCM5, GIMAP7, POLD2, HSPA8, STX5, EIF5B, MRPS23, SLA, EEF1E1, GBP1, CLEC2B, OXNAD1, PITPNC1, MRPL3, PSMD13, GRWD1, AP2S1, TGIF1, TIMCC, GNG5, SLFN5, PHLDA1, MRTO4, RSL1D1, VMP1, KLF6, PGAM1, HIKESHI, IL2RA, GGA2, PSMB8, CRLF3, NARS1, CCT4, SH2D1A, RBM17, TNF, CYCS, GCHFR, ABHD17A, TSC22D4, SF3A3, POMP, EIF1AY, RARS1, MYO1F, SP100, NOP58, RAB27A, SAMD9, ODF2L, MRPL17, SNX9, CD40LG, PTP4A2, COPS5, YARS1, TOMM22, GTF3A, POLR2H, GPR171, YTHDC1, C1orf162, NDUFB6, TMF1, BUD31, BRIX1, UBQLN2, NPC2, SUSD3, UBE2D2, BLOC1S1, PAXX, AKAP13, SSR3, COPS4, CYTIP, RNPEPL1, RRP7A, EIF1, MITD1, RPF2, RNF138, GGNBP2, EIF3A, SAMD9L, TPM4, SDHD, HNRNPC, PRRC2C, EXOSC1, FKBP1A, ARPC3, PHF20L1, IL2RB, SELENOM, LDLRAP1, TRMT10C, AAK1, LAP3, PHPT1, LPAR6, CENPV, PNO1, TPRKB, SHMT2, BZW1, ZFP36L2, EIF6, JAK1, SYNE2, CCT5, CCL3, CCL2, UBL5, SERINC1, DHRS7, TSHZ2, GIMAP2, ETF1, SRP68, VASP, EOMES, CDK2AP2, SNRNP40, UTRN, PCNP, TCF25, TARS1, FUS, PDIA6, TNFSF9, CTSC, PYCARD, BST2
